Source: Rummagene, which extracts columns of genes from supplementary tables. Genes are given as human symbols even where the study used another organism, and not in the table's order.

Genes (1689): A2ML1 AADAC AADACL2 AARD ABCA12 ABCA13 ABCA4 ABCC1 ABCC3 ABCC5 ABHD4 ABO ABTB3 ACBD7 ACE2 ACER1 ACKR3 ACP7 ACSS3 ACTL10 ACTL6B ACTN2 ADAM12 ADAM2 ADAM22 ADAM23 ADAMTS1 ADAMTS18 ADAMTS19 ADCY10 ADCY8 ADD2 ADGRB3 ADGRF1 ADGRF4 ADGRG6 ADH7 ADIRF ADM ADORA2B ADRA1B ADRB2 AFP AGBL4 AGMO AGXT AHNAK AHNAK2 AHSG AIPL1 AK9 AKR1B10 AKR1B15 AKR1C1 AKR1C2 AKR1C3 AKR1C4 AKR1C8 AKR7A3 AKR7L ALDH3A1 ALDH3A2 ALDH3B2 ALLC ALOX12B ALOXE3 ALPG ALPP ALX3 AMBN AMER3 AMOT ANKRD1 ANKRD2 ANKRD29 ANKRD33 ANKS1B ANKS4B ANO5 ANXA1 ANXA10 ANXA2 ANXA8 ANXA8L1 APBA1 APOA2 APOA5 APOBEC1 APOBEC3A APOBEC3B APOBEC3C APOL5 AQP10 AQP12A AQP12B AQP5 AQP6 AQP7 ARC ARHGAP28 ARHGAP39 ARHGEF26 ARHGEF33 ARHGEF35 ARHGEF4 ARL4D ARRDC4 ARSI ART3 ARTN ARX ASB2 ASB4 ASCL1 ASIC5 ASPG ASPH ASTN1 ASXL3 ATOH1 ATP12A ATP1B1 ATP1B3 ATP2B1 ATP2B3 ATP4B ATP6V1G2 ATP8B3 AXDND1 AZU1 B3GNT6 B4GALNT1 B4GALNT3 BAIAP2 BARHL2 BCHE BCL11B BDNF BEST3 BEST4 BEX1 BFSP1 BHMT2 BICD2 BMAL2 BMP7 BMX BNC1 BPI BRDT BRINP2 BRINP3 BRSK1 BRSK2 BSN BSND BTNL2 C10orf120 C10orf62 C10orf90 C11orf16 C11orf87 C1QTNF9B C1S C1orf105 C1orf146 C20orf203 C20orf204 C2CD4A C4BPB C4orf17 C6orf15 C7orf33 CA12 CA4 CA5A CABYR CACNA1A CACNA1B CACNA1D CACNA1H CACNA2D1 CACNA2D3 CACNG2 CACNG7 CADM1 CADM2 CALB2 CALCA CALHM3 CALML3 CAMK2B CAMKV CAPNS2 CARD11 CARD18 CATSPERT CAV2 CBR1 CBR3 CCDC116 CCDC154 CCDC177 CCDC181 CCDC190 CCDC33 CCDC40 CCDC8 CCDC89 CCKAR CCL11 CCL26 CCN6 CCNA1 CCNP CCR10 CCSER1 CD109 CD1A CD1B CD1C CD1E CD207 CD274 CD44 CD70 CD8B CD9 CDC20B CDCP1 CDH12 CDH13 CDH16 CDH18 CDH2 CDH22 CDH7 CDHR1 CDK5R2 CDSN CDX2 CEACAM16 CEACAM19 CELF3 CELF4 CEP19 CERS3 CES1 CFAP251 CFAP300 CFAP65 CFAP90 CGAS CHAT CHD5 CHODL CHP2 CHRM5 CHRNA1 CHRNA9 CHRNB4 CHRND CHST1 CHST2 CHST7 CIMAP1D CIMAP2 CIMAP3 CIMIP5 CIROZ CKM CKMT1A CKMT1B CLCA2 CLCNKA CLDN1 CLDN11 CLDN17 CLDN19 CLDN20 CLDN25 CLDN3 CLDN6 CLDN8 CLDN9 CLIP4 CLMB CLPSL1 CLUL1 CLVS1 CLVS2 CMKLR2 CMTM5 CNBD2 CNGA3 CNIH2 CNMD CNNM1 CNR2 CNTN5 CNTNAP2 COA6 COBLL1 COL11A2 COL17A1 COL21A1 COL24A1 COL25A1 COL2A1 COL7A1 COL9A2 COL9A3 COLGALT2 COPZ2 COX6A2 CPA3 CPA5 CPA6 CPAMD8 CPNE6 CPNE8 CPNE9 CPXM2 CRABP1 CRACR2B CRCT1 CREB3L3 CREB5 CREG1 CREG2 CRIP3 CRNN CRYAA CRYAB CRYM CSAG1 CSH2 CSMD3 CSTA CT55 CTAGE4 CTAGE6 CTAGE9 CTCFL CTNNA2 CTNNA3 CTNND2 CTRB1 CTRC CTTNBP2 CTXN1 CTXN3 CX3CL1 CXCL14 CXXC4 CXorf49B CXorf51A CYP26A1 CYP26C1 CYP2C18 CYP2C19 CYP2J2 CYP2S1 CYP3A4 CYP4A22 CYP4F11 CYP4F12 CYP4F2 CYP4F22 CYP4F3 CYP4Z1 CYSRT1 DACT2 DAPL1 DBX1 DCAF12L1 DCAF8L2 DCC DCDC2 DDAH2 DDX25 DDX53 DEFB103B DEFB126 DEFB4A DGKA DGKG DHRS9 DIAPH2 DIPK1A DIRAS2 DISP1 DISP3 DKK1 DLGAP2 DLK1 DLL3 DMKN DMRT2 DMRT3 DMRTB1 DNAAF3 DNAI7 DNAJB13 DNAJC22 DNAJC5G DNALI1 DNASE1L3 DPYS DPYSL5 DQX1 DRAXIN DRC7 DRICH1 DSC2 DSC3 DSCAM DSCAML1 DSG3 DSG4 DST DUSP4 DUSP9 DUX4 DYTN DZANK1 E2F5 ECEL1 ECHDC3 EDN1 EDN3 EFHD1 EFNB1 EGF EGFR EID3 ELAVL3 ELL2 ELN ELOVL3 EML1 EMX1 EN1 ENDOD1 ENPP4 ENTPD3 ENTREP2 EPGN EPHA6 EPHA7 EPHB3 EPHB6 EPHX1 EPHX4 EPS8 EPS8L3 ERBB4 ERICH4 ESPNL ESRRB ETNPPL ETV4 EVA1C F12 F13B F2 F2RL2 FABP7 FADS6 FAM110C FAM163A FAM163B FAM171A1 FAM174B FAM178B FAM184A FAM25A FAM25G FAM3B FAM43A FAM89A FAM90A1 FAT2 FBLL1 FBN2 FBN3 FBXL13 FBXO16 FBXW12 FCER1A FERMT1 FETUB FEV FGF20 FGF21 FGF9 FGFBP1 FGFBP2 FGFR2 FGFR3 FGL1 FHAD1 FIGN FIMP1 FJX1 FLG FLG2 FMN2 FNBP1L FOSL1 FOXA1 FOXA3 FOXD1 FOXE1 FOXE3 FOXG1 FOXJ1 FOXL2 FOXL2NB FOXN1 FOXN4 FRG2 FRG2B FRMD5 FRMPD1 FRRS1L FST FSTL4 FSTL5 FTCD FUT2 FUT9 FXYD3 FZD10 G6PD GABRA1 GABRB2 GABRE GABRG2 GABRR1 GAD1 GAL3ST1 GAL3ST2 GAL3ST3 GALNT14 GALNT16 GALNT18 GALNT3 GALNT9 GALP GAMT GARIN1B GARIN5B GAS2 GAST GBP6 GCG GCLC GCLM GCM1 GCM2 GCNT2 GCNT4 GCSAML GDA GDAP1L1 GDF6 GFOD1 GH2 GHR GHRH GIP GJA3 GJB2 GJB3 GJB4 GJB5 GJB6 GJB7 GJC3 GLI1 GLI2 GLT1D1 GLYATL3 GNA15 GNAL GNAT1 GOLGA8G GOLT1A GPAT2 GPC1 GPC2 GPC3 GPHA2 GPHB5 GPM6A GPNMB GPR12 GPR137C GPR149 GPR152 GPR156 GPR15LG GPR26 GPR37 GPR6 GPR83 GPR87 GPRC5D GPT GPX2 GPX6 GRHL3 GRIA2 GRIA4 GRIK4 GRIK5 GRIN2C GRK1 GRK7 GRM1 GRM3 GRM4 GRM5 GRXCR2 GSDMC GSG1 GSR GSTA1 GSTA5 GSTM1 GSTM2 GSTM3 GSTM4 GSTM5 GSTT2 GUCA2A GULP1 H1-5 H2AB1 H3C11 HACD1 HAL HAND1 HAND2 HAO2 HAP1 HAPLN2 HAS3 HAVCR1 HBEGF HCAR1 HCAR2 HCAR3 HENMT1 HEPACAM2 HEPHL1 HES2 HES6 HHEX HID1 HIF3A HK1 HLA-DOB HLF HMGCLL1 HMHB1 HMX2 HMX3 HOGA1 HOOK1 HOPX HOXA13 HOXA9 HOXB2 HOXB5 HOXB8 HOXB9 HOXD13 HOXD3 HPCAL4 HPDL HPN HR HRC HRG HRH3 HRNR HSD17B13 HSPB1 HSPB3 HTR1D HTR3E HTR6 HTR7 ICA1 ID4 IGF2BP1 IGF2BP3 IGFALS IGFBP3 IGFL1 IGFL3 IGFL4 IGSF10 IGSF3 IGSF5 IL17RB IL1A IL1B IL1RAP IL1RN IL20RB IL25 IL31RA IL36A IL36B IL36G IL36RN IL38 IL40 IL6 IL6R IMPA2 INSM1 INSM2 INSYN1 IRF5 IRX6 ISL1 ISX ITGA2 ITGA6 ITGB4 ITGB8 ITPKA IVL IYD IZUMO2 JAG1 JAKMIP2 JAKMIP3 JPH3 KANK4 KBTBD12 KCNA1 KCNA6 KCNAB3 KCNB1 KCNB2 KCNC1 KCNG3 KCNH1 KCNH2 KCNH3 KCNH6 KCNH7 KCNJ1 KCNJ11 KCNJ2 KCNJ3 KCNJ4 KCNJ6 KCNK2 KCNK9 KCNMB4 KCNN1 KCNT2 KCTD16 KCTD19 KHDC1L KHDRBS2 KIAA0319 KIAA0408 KIAA1210 KIAA1549L KIF12 KIF19 KIF1A KIF25 KIF5A KIF5C KISS1 KIT KLF5 KLHL13 KLHL14 KLHL30 KLHL35 KLHL4 KLK10 KLK14 KLK2 KLK7 KNCN KPLCE KPRP KRT1 KRT13 KRT14 KRT15 KRT16 KRT17 KRT19 KRT2 KRT24 KRT28 KRT3 KRT34 KRT39 KRT40 KRT5 KRT6A KRT6B KRT6C KRT7 KRT71 KRT72 KRT73 KRT74 KRT75 KRT76 KRT77 KRT82 KRT84 KRT85 KRT9 KRTAP1-1 KRTAP1-3 KRTAP13-2 KRTAP19-1 KRTAP3-1 KRTAP3-2 KRTAP3-3 KRTAP4-1 KRTAP5-2 KRTAP5-5 KRTDAP KSR2 LAD1 LAMA3 LAMB3 LAMB4 LAMC2 LCE1A LCE1B LCE1C LCE1E LCE1F LCE2A LCE2B LCE2C LCE2D LCE3A LCE3C LCE3D LCE3E LCN15 LCN2 LCT LEFTY2 LGALS4 LGI3 LHX5 LHX8 LIN28A LIN28B LINGO1 LINGO2 LIPH LIPI LIX1 LMAN1L LMNTD1 LOC728392 LOXHD1 LOXL4 LPAR1 LPAR3 LPAR5 LPO LRGUK LRIT2 LRP8 LRRC10B LRRC14B LRRC17 LRRC26 LRRC4 LRRC4C LRRC71 LRRIQ1 LRRIQ4 LRRN1 LRRTM1 LRRTM2 LTB4R LUZP2 LY6G6C LY6H LYG2 LYLDT1 LYPD2 LYPD3 LYPLAL1 MAB21L3 MAB21L4 MACF1 MAF MAFB MAGEA10 MAGEA12 MAGEA9B MAGEC2 MAGEC3 MALL MAMSTR MAOA MAP1B MAP1LC3A MAPK10 MARCKSL1 MASP1 MAST1 MATN2 MATN4 MB MCC MCRIP1 MDGA1 MDGA2 ME1 MEGF11 METTL24 MEX3A MGST1 MIOX MKRN3 MLIP MMP3 MMP7 MN1 MNS1 MNX1 MOBP MOG MOGAT1 MORN3 MPO MPP3 MPP4 MRAP2 MRGPRE MSC MSH4 MSTN MT3 MTCL3 MTNR1A MUC13 MUC2 MUC6 MYB MYC MYCL MYH11 MYH6 MYH7B MYO15B MYO3B MYO7B MYOZ1 MYOZ3 MYRF MYT1 NAALAD2 NAMPT NANOS3 NAP1L2 NAT16 NAV1 NBPF4 NBPF6 NCCRP1 NCS1 NDRG1 NDRG4 NDST4 NECAB2 NECTIN4 NEFL NEU4 NEUROD1 NEUROD2 NEUROD4 NEUROG2 NEUROG3 NFATC4 NFE2L2 NGF NHERF1 NIPAL4 NKAIN2 NKX1-2 NKX2-2 NKX2-4 NKX2-8 NKX6-3 NLRP10 NLRP11 NLRP14 NLRP2 NMB NMBR NMRK1 NOBOX NOD2 NOL4 NOS1 NPAS4 NPL NPPA NPR3 NPSR1 NPTX1 NQO1 NR0B1 NR0B2 NR1I2 NR3C2 NR5A1 NRARP NRCAM NRG1 NRG2 NRG3 NRG4 NRSN1 NRXN1 NSG2 NSUN7 NT5M NTF3 NTF4 NTNG1 NTRK2 NTS NXF2 NXF2B ODAD3 ODC1 OLFM1 OLFM3 ONECUT2 OPRD1 OR2A4 OR51B2 OR6C2 OR6C70 OSGIN1 OSMR OTOP1 OTOP2 OTOP3 OTP OTX2 OVOL1 OXCT2 OXT P2RX2 P2RX3 P2RY1 P2RY2 P3H2 PABPC1L PACSIN1 PADI2 PAGE1 PAGE4 PAH PAK5 PANX2 PARD6A PAX3 PBX4 PCARE PCDH10 PCDH8 PCDH9 PCK1 PCP2 PCP4 PCSK1N PCSK5 PCSK9 PCYT1A PCYT1B PDC PDCD1LG2 PDE10A PDIA2 PDK4 PDPN PDX1 PDZD2 PDZD7 PDZK1IP1 PEG10 PERP PEX5L PGA3 PGA4 PGA5 PGAP4 PGBD5 PGD PGLYRP3 PGLYRP4 PHACTR3 PHEX PHGR1 PHLDB2 PHOX2A PHOX2B PI3 PIANP PIR PITX1 PITX3 PKIB PKP1 PLA2G4E PLA2G4F PLA2R1 PLAAT2 PLAAT3 PLAC8 PLCXD2 PLD1 PLEKHA6 PLEKHB1 PLEKHG7 PLEKHN1 PLPPR1 PLPPR3 PLSCR2 PNLDC1 PNMA3 PNMT PODXL2 POM121L2 POMC PON1 POU2AF2 PPARG PPDPFL PPL PPM1E PPP1R14C PPP1R14D PPP1R1A PPP1R1B PPP1R36 PPP1R9A PPP2R2B PPP2R2C PPY PRAC1 PRAC2 PRB1 PRB2 PRDM9 PRIMA1 PRKCG PRKX PRL PRLHR PRLR PRNP PROK1 PROSER2 PROX1 PRPH2 PRR15L PRR20A PRR27 PRR32 PRR5L PRRG4 PRRX2 PRSS3 PRSS50 PSD2 PTCHD1 PTF1A PTGR1 PTHLH PTPN5 PTPRD PTPRQ PTPRZ1 PTX3 PURG PVALB QPCT QPRT RAB17 RAB19 RAB27B RAB38 RAB6B RAB9B RAC2 RAD51AP2 RADX RAET1L RALB RALYL RAP2B RAPGEFL1 RAPSN RASIP1 RASL11A RASSF9 RBP2 RBP7 RBPJL RCOR2 REDIC1 REEP2 REG4 RETNLB RFX6 RGL3 RGMA RGN RGS20 RGS6 RGS7 RGS7BP RHCG RHOD RHOV RIBC2 RIMS1 RIN1 RIT1 RLN3 RNASE7 RNF128 RNF182 RNF183 RNF186 RNF217 RNF222 RNFT2 ROPN1 RORA RPL3L RPRM RPRML RPTN RSPH10B2 RSPO4 RTBDN S100A10 S100A11 S100A12 S100A16 S100A2 S100A6 S100A7A S100A8 S100A9 S100B S1PR5 SACK1B SACK1C SAG SALL4 SAMD12 SAMD5 SAXO5 SBK1 SBK2 SBSN SCEL SCG3 SCGN SCIN SCN4A SCN8A SCN9A SDC1 SDCBP2 SDK1 SDR9C7 SELENOV SEMA4B SEMA6D SEMG2 SERPINB1 SERPINB11 SERPINB12 SERPINB13 SERPINB2 SERPINB3 SERPINB4 SERPINB5 SERPINB7 SERTM1 SESN3 SEZ6 SFN SFRP5 SGCG SGK1 SGK2 SGSM1 SH2D5 SH2D6 SH3BGRL2 SH3GL2 SH3RF2 SH3TC2 SHISA2 SIM1 SIPA1L2 SIX6 SKIDA1 SLAIN1 SLC10A5 SLC10A6 SLC12A5 SLC12A6 SLC14A2 SLC16A9 SLC17A7 SLC18A1 SLC18A3 SLC1A4 SLC20A2 SLC22A25 SLC22A7 SLC22A9 SLC25A47 SLC26A7 SLC28A1 SLC28A2 SLC28A3 SLC2A1 SLC2A12 SLC30A2 SLC32A1 SLC34A1 SLC35D3 SLC35F1 SLC35F3 SLC35F4 SLC35G1 SLC38A11 SLC38A3 SLC38A8 SLC39A2 SLC44A4 SLC45A2 SLC47A1 SLC47A2 SLC4A1 SLC4A10 SLC4A11 SLC4A8 SLC52A1 SLC5A4 SLC5A9 SLC6A15 SLC6A17 SLC6A2 SLC7A11 SLC7A14 SLC7A3 SLC7A8 SLC7A9 SLC9A2 SLC9A4 SLC9A9 SLC9C2 SLCO1B3 SLCO1B3-SLCO1B7 SLCO1C1 SLCO3A1 SLITRK5 SLPI SLURP1 SMCO2 SMOC2 SMPD3 SMTNL2 SMYD1 SNAI2 SNAP25 SNCB SNORC SOAT2 SOST SOSTDC1 SOWAHA SOWAHB SOWAHC SOX15 SOX2 SOX21 SOX3 SPAG6 SPARCL1 SPATA19 SPATA31A1 SPATA31A3 SPATA31A5 SPATA31A6 SPATA6 SPDYC SPEF1 SPIN4 SPINK5 SPINK7 SPMIP9 SPOCK3 SPP1 SPRR1A SPRR1B SPRR2A SPRR2B SPRR2D SPRR2E SPRR2F SPRR2G SPRR3 SPRR4 SPSB1 SPSB4 SQOR SRCIN1 SRMS SRRM3 SRXN1 ST18 ST6GALNAC2 ST8SIA5 STAR STARD5 STEAP1 STK32B STON2 STOX2 STRA8 STUM SULT1C4 SULT2B1 SULT4A1 SUSD4 SVIP SVOP SYCE1 SYCP2 SYN1 SYN3 SYNDIG1 SYNGR4 SYNPR SYP SYT16 SYT4 TAAR1 TAC3 TACSTD2 TAF7L TAFA3 TAGLN3 TAL1 TALDO1 TAMALIN TAS1R1 TAT TBC1D2 TBX10 TCEAL2 TCEAL7 TCERG1L TCN1 TCP11 TDRD1 TDRD12 TEKT2 TEKT5 TENM2 TERT TESC TEX13B TEX36 TEX55 TFDP3 TFF2 TFF3 TG TGFA TGM1 TGM3 TGM5 TGM6 THBD THEM5 THRSP TIMP4 TKT TKTL1 TLCD3B TLE4 TLR6 TM4SF1 TM4SF19 TM4SF5 TMC1 TMEFF2 TMEM100 TMEM108 TMEM116 TMEM117 TMEM132C TMEM132D TMEM139 TMEM145 TMEM154 TMEM158 TMEM178A TMEM196 TMEM270 TMEM278 TMEM40 TMEM59L TMEM74 TMPRSS11A TMPRSS11B TMPRSS11D TMPRSS11F TMPRSS15 TMPRSS4 TMSB15A TMSB15B TMTC1 TNC TNFRSF19 TNFSF10 TNFSF18 TNNC2 TNS4 TOX3 TP53TG3B TP63 TPH1 TPH2 TPRG1 TPSAB1 TPSB2 TPTE TREML2 TREML4 TRHDE TRIM10 TRIM15 TRIM16 TRIM29 TRIM36 TRIM54 TRIM7 TRIM72 TRPA1 TRPM5 TSBP1 TSGA10IP TSKS TSLP TSPAN18 TSPAN7 TSPEAR TSPYL5 TTC22 TTLL6 TTYH1 TUBA3C TUBA3E TUBB1 TUFT1 TULP2 TXN TXNRD1 UAP1L1 UBL4B UCN3 UGDH UGT1A1 UGT1A10 UGT1A3 UGT1A4 UGT1A5 UGT1A6 UGT1A7 UGT1A8 UGT1A9 UGT2B11 UGT3A1 UNC13A UPK1A USH1C USH1G UST VASH2 VGF VIL1 VIP VLDLR VN1R2 VN1R5 VPREB3 VSIG10L VSNL1 VWA2 VWC2 WDR17 WDR72 WDR97 WFDC12 WFDC5 WFIKKN2 WNK3 WNT11 WNT16 WNT2B WNT3A WNT5A WNT6 WNT7A WNT7B WNT9A WSCD1 XAGE3 XG XKR7 YBX2 ZBBX ZBED2 ZBTB7C ZBTB8B ZCCHC12 ZDBF2 ZDHHC15 ZFHX4 ZG16 ZIC1 ZIC2 ZIC4 ZIC5 ZIM2 ZNF157 ZNF214 ZNF239 ZNF280A ZNF280B ZNF320 ZNF334 ZNF488 ZNF541 ZNF578 ZNF608 ZNF660 ZNF662 ZNF667 ZNF71 ZNF711 ZNF716 ZNF727 ZNF738 ZNF750 ZNF804A ZP1 ZP2 ZSCAN1 ZSWIM2 ZYG11A
Column: bjc2013452x18.xls-Table_11-ID
Caption: Click here for additional data file

Genes (347): ACTL6B ADAMTS19 ADGRF4 ADRB2 AHNAK AHNAK2 ALLC ANXA8 ANXA8L1 APOA5 APOBEC1 AQP12A AQP12B ARHGEF33 ARSI ASCL1 ATOH1 B3GNT6 BARHL2 BEST3 BEX1 BNC1 BSN BSND C11orf16 C1S CA12 CAMK2B CAMKV CCL11 CD109 CD1A CD1B CD1C CD1E CD207 CDH12 CDSN CDX2 CELF3 CHRM5 CLDN1 CLDN11 CMKLR2 CNBD2 CNMD CNR2 COL11A2 COL17A1 CPA3 CRCT1 CSTA CTCFL CX3CL1 CYSRT1 DBX1 DEFB103B DEFB4A DLL3 DMKN DMRTB1 DNAJC5G DPYSL5 DSC3 DSG3 DUX4 EGFR EPGN EPHA6 EPHA7 ETNPPL F13B FAM184A FAM25A FAM3B FAM90A1 FAT2 FBLL1 FBXW12 FCER1A FEV FGF21 FGF9 FIMP1 FOXG1 FOXN4 FRG2 FRG2B FTCD FUT9 GAL3ST3 GALNT18 GCNT4 GH2 GHRH GJB2 GJB3 GJB5 GJC3 GLYATL3 GNA15 GPC2 GPR83 GPR87 GPX6 GRIK5 GRIN2C GSDMC HAND2 HAPLN2 HBEGF HCAR2 HCAR3 HEPACAM2 HEPHL1 HES6 HLA-DOB HMX2 HMX3 HOPX HOXB8 HOXB9 HOXD13 HTR7 IGF2BP1 IGFL1 IGFL3 IL1A IL1B IL1RN IL36A IL6R ITGB4 IVL KCNC1 KCNH6 KCNJ11 KCNK9 KCTD19 KIF1A KIF5A KIF5C KLK14 KLK2 KPLCE KRT1 KRT14 KRT16 KRT17 KRT2 KRT5 KRT6A KRT6B KRT6C KRT73 KRT75 KRT76 KRT84 KRTAP1-3 KRTAP3-1 KRTAP3-3 KRTAP5-5 LAMA3 LAMB3 LAMC2 LCE1A LCE1C LCE3D LCE3E LCN15 LCN2 LCT LGALS4 LHX8 LIN28B LIPI LOXL4 LYG2 LYLDT1 LYPD2 LYPD3 MAF MAFB MALL MAST1 MEX3A MKRN3 MMP3 MMP7 MSH4 MYCL MYH7B NAT16 NCCRP1 NDST4 NEUROD1 NEUROG3 NIPAL4 NKX2-2 NKX2-4 NKX6-3 NOD2 NR1I2 NRSN1 NRXN1 NTF4 NXF2 NXF2B OLFM3 ONECUT2 OPRD1 OSMR OTP OTX2 P2RX3 P2RY2 P3H2 PABPC1L PAGE1 PAGE4 PAH PAX3 PCDH9 PDPN PDX1 PDZK1IP1 PEG10 PEX5L PGA3 PGA4 PGA5 PGLYRP4 PI3 PIANP PLA2G4E PNMT PPM1E PPP1R14C PPP1R1A PRLHR PRSS50 PURG RAB27B RAC2 RAPSN RCOR2 RIN1 RNASE7 RNF186 RNFT2 RPRM S100A10 S100A12 S100A2 S100A7A S100A8 S100A9 S100B SAXO5 SBK1 SBSN SCEL SCN8A SDR9C7 SELENOV SERPINB1 SERPINB3 SERPINB4 SERPINB7 SEZ6 SH2D6 SH3GL2 SH3RF2 SH3TC2 SLC28A3 SLC38A8 SLC39A2 SLC6A2 SLC7A14 SLPI SLURP1 SMCO2 SOWAHB SOX3 SPATA31A1 SPATA31A3 SPATA31A5 SPATA31A6 SPRR1B SPRR4 SQOR SRCIN1 ST8SIA5 SVOP SYCP2 SYNGR4 SYNPR SYP SYT4 TAC3 TACSTD2 TBX10 TCEAL2 TERT TG TGFA TGM5 THBD TLCD3B TMEFF2 TMEM145 TMPRSS15 TMSB15A TMSB15B TNC TNS4 TOX3 TPH1 TPSAB1 TPSB2 TRIM54 TRPM5 TUBA3C TUBA3E UBL4B USH1C VGF VIL1 WDR17 WDR97 WFDC12 WFDC5 WNK3 WNT7A XG XKR7 YBX2 ZBED2 ZBTB8B ZCCHC12 ZIC4 ZNF157 ZNF280A ZNF280B ZNF711 ZSWIM2 ZYG11A
Column: bjc2013452x12.xls-suppleTable_5_csv-primitive_signature_gene_set
Caption: Click here for additional data file

Genes (1531): A1BG AADACL2 ABCA13 ABCC1 ABCC2 ABCC3 ABCC5 ABCC8 ABHD3 ABHD4 ABLIM3 ACP7 ACSL5 ACSS1 ACTBL2 ADAM11 ADAM21 ADAM23 ADAM28 ADAM29 ADAM7 ADAM8 ADAMTS16 ADAMTSL3 ADCY10 ADCY8 ADD2 ADGRA1 ADGRE3 ADGRF1 ADGRF4 ADGRG3 ADGRG7 ADH1C ADH7 ADRA2B ADRB1 ADRB2 ADRB3 ADTRP AFAP1L2 AFF2 AFP AGBL1 AGMO AGPAT4 AGR2 AGRP AGXT AHSG AIF1L AK5 AKAP14 AKR1B1 AKR1B10 AKR1B15 AKR1C1 AKR1C2 AKR1C3 AKR1C4 AKR1C8 AKR1D1 AKR1E2 AKR7A3 ALDH1A1 ALDH1A3 ALDH3A1 ALDH3A2 ALOX12B ALOX15 ALOX5AP ALPG ALPP ANGPT4 ANGPTL4 ANK1 ANKRD1 ANKRD13B ANKRD55 ANKS4B ANO1 ANXA10 ANXA13 APCDD1L APOL5 AQP12A AQP12B AQP2 AQP3 AQP5 AQP6 AQP7 AQP9 ARC ARHGEF26 ARL14 ARMC12 ARSF ARSH ART3 ARTN ASB2 ASB5 ASIP ASNS ASPHD1 ASPNAT ATF3 ATP2B1 ATP2C2 ATP4A ATRNL1 AXDND1 AZU1 B3GALT1 B3GNT3 B3GNT8 B4GALNT1 B4GALNT3 B4GALT6 BACE2 BACH2 BAG2 BARX1 BARX2 BATF BBOX1 BCAN BCAS1 BCHE BCL2A1 BCL2L10 BCL2L15 BDKRB1 BDKRB2 BDNF BEAN1 BEND4 BLMH BMPR1B BPI BPIFA1 BPIFB1 BPIFB4 BRINP2 BRINP3 BST2 BTBD19 BTNL3 BTNL8 C10orf62 C10orf67 C10orf90 C11orf87 C12orf75 C14orf132 C19orf33 C1QTNF12 C1QTNF2 C20orf141 C21orf91 C4BPB C4orf17 C6orf118 C6orf15 C8A C8orf74 C9 C9orf43 CA3 CA6 CA8 CA9 CABCOCO1 CABP4 CABYR CACNA1A CACNA1B CACNA1S CACNA2D1 CACNA2D3 CACNG4 CACNG6 CALCB CALML5 CALN1 CALR3 CAMK2B CAMK2N1 CAMP CAPN13 CAPN14 CAPNS2 CAPS CAPSL CARD11 CARD18 CASP14 CATSPERD CBFA2T3 CBR1 CBR3 CBX2 CCDC136 CCDC169 CCDC17 CCDC177 CCDC33 CCDC38 CCDC60 CCDC68 CCDC8 CCDC89 CCK CCL20 CCL24 CCL26 CCL28 CCN6 CCNA1 CCNJL CCNP CCR9 CCSER1 CD177 CD24 CD274 CD70 CDC20B CDC42EP5 CDH15 CDH17 CDH23 CDH3 CDH6 CDHR4 CDK5RAP2 CDX1 CEACAM1 CEACAM16 CEACAM3 CEACAM4 CEACAM5 CEACAM6 CEACAM7 CEACAM8 CEBPE CELA3B CENPV CES1 CFAP100 CFAP107 CFAP144 CFAP276 CFAP299 CFAP300 CFAP46 CFAP57 CFAP58 CFAP65 CFAP74 CFAP90 CFAP95 CFH CFHR1 CGAS CHCT1 CHD5 CHGA CHODL CHRDL2 CHRNB2 CHST10 CHST2 CHST4 CHST6 CHST7 CHST8 CIBAR2 CIMAP2 CIMAP3 CIMIP1 CLCA1 CLCA4 CLCN1 CLDN10 CLDN14 CLDN20 CLDN8 CLDN9 CLEC12B CLEC2B CLEC4A CLEC4D CLEC4E CLEC4G CLIC3 CLXN CMTM2 CNGB1 CNKSR2 CNNM1 CNTN2 CNTN5 CNTNAP2 CNTNAP4 COA6 COCH COL16A1 COL19A1 COL21A1 COL23A1 COL6A6 COL8A2 COL9A3 COLGALT2 COX6B2 COXFA4L3 CPA4 CPA5 CPB1 CPLX2 CPXM2 CRABP2 CREB5 CREG1 CRIP1 CRIP2 CRLF1 CRMP1 CRYBG2 CRYM CSF3 CSF3R CSPG4 CST6 CST8 CST9 CTNNAL1 CTRC CTSH CTTNBP2 CWH43 CXCL1 CXCL11 CXCL17 CXCL2 CXCL3 CXCL5 CXCL6 CXCL8 CXCR1 CXCR2 CXXC5 CXorf49B CYBA CYP11A1 CYP24A1 CYP26A1 CYP27C1 CYP2A13 CYP2A6 CYP2B6 CYP2C8 CYP2E1 CYP2F1 CYP3A4 CYP3A5 CYP4A11 CYP4B1 CYP4F11 CYP4F12 CYP4F2 CYP4F22 CYP4F3 CYP4F8 CYP4X1 CYP4Z1 DACH1 DACH2 DACT2 DCC DCDC2B DCT DDX53 DEFA1B DEFA4 DEFB1 DEFB4A DEGS2 DGKB DGKG DHRS3 DIAPH2 DIO1 DIO3 DIPK1B DIRAS2 DISP3 DKK4 DLGAP1 DLK1 DLX1 DLX5 DLX6 DMRT1 DMRT2 DMRT3 DMRTC2 DNAAF11 DNAAF3 DNAAF6 DNAH12 DNAI1 DNAJB13 DOK7 DPEP1 DPYD DPYSL5 DRAXIN DRC7 DRD1 DRD5 DUOX2 DUOXA2 DUSP14 DUSP5 DUX4 DYNAP DYNLT4 ECHDC3 EDN1 EDN2 EFHD2 EGF EHD2 EID3 ELAPOR1 ELFN2 ELN ELOVL3 EN2 ENKUR ENTPD3 ENTREP2 EPCAM EPHA2 EPHA5 EPHA8 EPHB6 EPHX3 EPPIN EPS8 EPS8L1 EREG ERP27 ESPN ESR1 ETV4 EVA1A EVPLL EYA2 F2RL2 F3 F5 FABP12 FABP4 FABP5 FABP6 FADS1 FAM117B FAM131B FAM169A FAM171B FAM178B FAM181A FAM241A FAM25G FAM3D FATE1 FAXC FBLN7 FBN2 FBXL13 FBXL7 FBXO2 FBXO27 FBXO39 FBXW10 FCAR FCGR3B FECH FETUB FEZF1 FFAR2 FFAR3 FGB FGF12 FGF13 FGF19 FGF21 FGF8 FGFBP1 FGFBP2 FHAD1 FHL2 FLG FLRT3 FMO3 FMO4 FNDC11 FNDC8 FOLH1 FOLR3 FOXA1 FOXB2 FOXC1 FOXD3 FOXE1 FOXE3 FOXI2 FOXI3 FOXJ1 FOXL2 FOXL2NB FOXN4 FOXP2 FPR1 FPR2 FREM2 FRMPD2 FRRS1L FSTL3 FUT3 FUT6 FUT9 FXR1 FYB1 FZD10 FZD7 G0S2 G6PD GABRA1 GABRA2 GABRA4 GABRA5 GABRB1 GABRB2 GABRD GABRG1 GABRG2 GABRP GAL3ST3 GALE GALNT13 GALNT17 GALNT5 GALNTL6 GAPT GARIN1B GARIN5B GAS2L2 GAST GATA3 GCLC GCLM GCM1 GCNT2 GDA GDF5 GDF6 GFRA1 GHRH GJA3 GJB2 GJB3 GJB4 GJB7 GLB1L3 GLI1 GLI2 GLI3 GLS2 GNAZ GNRHR GOLGA6L1 GOLGA6L6 GOLGA8F GOLGA8G GOLT1A GPC3 GPC5 GPHB5 GPLD1 GPM6A GPR149 GPR152 GPR153 GPR15LG GPR26 GPR37 GPR39 GPR50 GPR63 GPR78 GPRC5A GPRC5D GPX2 GRB14 GREB1L GRIN2D GRM1 GRM4 GRM5 GSG1 GSR GSTA1 GSTA4 GSTM1 GSTM2 GSTM3 GSTM4 GULP1 H1-1 H1-5 H3C1 H3C11 HABP2 HAL HAP1 HAS1 HAS2 HASPIN HCAR3 HDAC9 HEPHL1 HES2 HES5 HHEX HHIPL2 HHLA1 HIVEP3 HLF HOGA1 HOXB1 HOXB2 HOXC8 HOXD12 HPD HPGD HRG HRH4 HRK HRNR HROB HS3ST1 HS3ST5 HS3ST6 HS6ST2 HS6ST3 HSD17B13 HSD17B2 HSPA2 HSPB8 HTN1 HTR1E HYAL4 ICAM4 IDO1 IDO2 IER5 IFI27 IFI44 IFI6 IFIT1 IFIT1B IFNE IFNL1 IGF2BP3 IGFBP6 IGFL4 IGSF10 IHH IL11 IL12RB2 IL17C IL19 IL1A IL1RAPL1 IL1RAPL2 IL1RN IL20 IL20RB IL23R IL25 IL31RA IL32 IL33 IL36G IL40 IL4R IL6 INHBC INPP4B INSRR INSYN1 IP6K3 IRAG2 IRAK2 IRAK3 IRS2 ISG15 ISL1 ISM2 ISX ITGB6 ITLN2 ITPKA IVL IZUMO2 JAKMIP2 JAKMIP3 KANK4 KBTBD12 KCNA1 KCNA2 KCNA4 KCNF1 KCNG3 KCNH1 KCNH4 KCNH8 KCNIP1 KCNJ1 KCNJ11 KCNJ12 KCNJ6 KCNK2 KCNN4 KCNS1 KCNU1 KCNV1 KCTD14 KHDC1L KIAA0319 KIAA0513 KIAA1549 KIAA1549L KIAA1958 KIF12 KIF21A KIRREL2 KISS1 KLHDC7A KLHDC7B KLHL13 KLHL23 KLHL30 KLHL38 KLK10 KNCN KNG1 KPNA7 KPRP KREMEN2 KRT12 KRT23 KRT27 KRT31 KRT33A KRT33B KRT39 KRT4 KRT40 KRT7 KRT77 KRT78 KRT81 KRT83 KRTAP19-1 KRTAP3-2 KRTAP4-1 KRTAP5-8 KRTAP5-9 KY L3MBTL4 LAMA1 LAMB4 LAMP5 LCE1F LCE3D LCN2 LEF1 LEMD1 LENEP LEP LETM2 LGALS1 LGALS7 LGALS7B LGI3 LHX2 LHX5 LILRA2 LIN7A LIPC LIPJ LIPK LIPN LKAAEAR1 LMO1 LMX1B LOC728392 LONRF2 LPAR1 LRG1 LRP12 LRP1B LRP4 LRP8 LRRC10B LRRC17 LRRC26 LRRC31 LRRC4 LRRC55 LRRC71 LRRIQ1 LRRN1 LRRTM1 LRRTM2 LSP1 LURAP1 LUZP2 LY6D LY6E LY6G6C LY6G6F LY6H LY6K LYLDT1 LYPD1 LYPD2 MAB21L4 MACC1 MAFG MAGEB6 MAGEF1 MAP1A MAP1B MAP2 MAP3K19 MAP6D1 MAP7D2 MASP1 MATN2 MATN3 MATN4 MB MCEMP1 MCOLN3 MDFI MDGA1 ME1 ME3 MEFV MEGF10 MEGF9 MELTF MERTK METTL24 MGAM MGAT4C MGMT MICAL2 MISP MLLT11 MMP1 MMP10 MMP13 MMP20 MMP23B MMP28 MMP7 MMP8 MOBP MOGAT2 MORN5 MOV10L1 MPP3 MPP4 MPPED1 MPPED2 MRAP2 MROH6 MROH9 MSC MSI1 MSI2 MSLN MSMB MST1R MT1A MT1B MT1E MT1G MT1M MT2A MTARC1 MTCL1 MTTP MUC13 MUC16 MUC2 MUC21 MUC4 MYBPHL MYEF2 MYEOV MYH11 MYL3 MYO3A MYO3B MYOD1 MYOM3 MYPN NAP1L2 NAT2 NAV1 NBPF4 NBPF6 NCCRP1 NDRG4 NECAB2 NEFL NEFM NEK11 NELL1 NEURL3 NEUROD2 NEUROG1 NFE2 NFKBIZ NGB NGF NGFR NKAIN2 NKAIN4 NKX6-1 NLGN1 NLRP11 NLRP12 NLRP2 NLRP7 NMBR NME8 NMNAT2 NMU NOS1 NOS1AP NOVA1 NPTX1 NPW NQO1 NR0B1 NRAP NRCAM NRG2 NRK NRN1 NT5E NT5M NTNG1 NTRK2 NTSR1 NUP210 NWD1 NWD2 NXPE3 NYNRIN OASL ODAM ODC1 OLFM1 OLFM4 ONECUT1 OR10S1 OR11H4 OR13A1 OR1J1 OR4C6 OR51E2 OR6C70 OR7A5 OR7C1 ORM1 ORM2 OSBPL6 OSGIN1 OTOP2 OTUB2 OXGR1 OXT P2RY2 PADI1 PADI2 PADI3 PADI4 PAH PAK5 PANX2 PAPPA2 PAX6 PBX4 PCARE PCDH19 PCDH7 PCLO PCP4L1 PCSK9 PCYT1B PDE10A PDE7B PDZD2 PDZD7 PDZK1IP1 PDZRN4 PELI2 PERM1 PF4 PF4V1 PGAP4 PGCKA1 PGD PGLYRP4 PHLDA1 PIP PIR PIWIL1 PKD1L2 PLA2G2F PLA2G3 PLAAT2 PLAAT3 PLAT PLCB4 PLCH1 PLCH2 PLEK2 PLEKHA6 PLEKHD1 PLEKHF1 PLEKHG7 PLEKHN1 PLEKHS1 PLIN5 PLPPR1 PLPPR3 PLSCR2 PMEPA1 PODNL1 POM121L2 POMC PON1 PON3 POPDC3 POU1F1 POU2AF2 POU2AF3 POU3F1 POU3F2 PPBP PPP1R13L PPP1R36 PPP1R42 PPP2R2B PPP2R2C PPP4R3C PPP4R4 PRAME PRDM13 PRDM8 PRKAA2 PRKAG3 PRKX PROK2 PROM2 PRPH2 PRSS21 PRSS22 PRSS27 PRSS33 PSAT1 PSCA PSG1 PSG11 PSG2 PSG3 PSG4 PSG5 PSG6 PSG7 PSG8 PSG9 PSORS1C2 PTAFR PTCH1 PTCHD1 PTCHD3 PTDSS1 PTGER1 PTGR1 PTGS2 PTK6 PTPRD PTPRH PTPRR PTPRU PVALB PXDN PYGO1 QPCT QPRT QRFPR R3HDML RAB3B RAB6B RADX RAET1E RAET1G RAPGEF3 RAPSN RARRES1 RASGRF1 RASIP1 RASL10B RASL11A RASSF10 RASSF9 RBFOX1 RBM11 RBM19 RBP1 RBP7 RCN3 RDM1 REEP1 REEP6 REG4 REN RERGL RETN RFPL1 RFX4 RGMA RGS17 RGS22 RGS6 RGS7BP RGS9 RHBDL3 RIBC2 RIIAD1 RIMS1 RIPOR3 RIPPLY3 RIT1 RNASE3 RNASE7 RND2 RNF183 RNF212 RNF217 ROBO2 ROPN1L ROR1 RP1 RP1L1 RPA4 RPH3AL RPS6KA6 RPTN RRAS RSPH1 RSPO4 RTBDN RTL1 S100A12 S100A14 S100A2 S100A3 S100A7 S100A7A S100A8 S100A9 S100P S100Z SAA1 SAA2 SAA4 SACK1A SACK1C SALL4 SAMD12 SAMD4A SAMD5 SCG2 SCIN SCML2 SCN2A SCN4A SCN5A SCN9A SCNN1B SCNN1G SCRT2 SDC4 SDK1 SDK2 SDR16C5 SEC16B SELENBP1 SELENOI SEMA3C SEMA5A SEMA6D SERINC2 SERPINA10 SERPINA3 SERPINA5 SERPINA6 SERPINB10 SERPINB2 SERPINB3 SERPINB4 SERPINB7 SERTM1 SEZ6L2 SGCZ SH3TC1 SH3TC2 SHANK2 SHISA9 SHISAL1 SIDT1 SLC10A6 SLC16A14 SLC18A1 SLC22A11 SLC22A9 SLC24A4 SLC24A5 SLC26A5 SLC27A2 SLC28A1 SLC28A2 SLC29A4 SLC2A12 SLC2A9 SLC30A3 SLC35F3 SLC35F4 SLC35G1 SLC38A11 SLC38A4 SLC38A5 SLC39A2 SLC44A3 SLC44A4 SLC45A2 SLC47A1 SLC47A2 SLC4A11 SLC4A4 SLC5A5 SLC5A7 SLC5A9 SLC6A11 SLC6A14 SLC6A17 SLC6A2 SLC6A20 SLC6A4 SLC7A11 SLC7A5 SLC7A8 SLC9A2 SLC9A4 SLC9C2 SLCO3A1 SLITRK6 SLPI SLURP1 SMARCA2 SMC1B SMO SMOC2 SNCB SNCG SNTG2 SOAT2 SOBP SOHLH2 SORBS2 SORCS2 SORCS3 SOST SOSTDC1 SOX1 SOX2 SOX21 SOX5 SOX6 SP6 SPAG5 SPDEF SPDYC SPDYE4 SPEF1 SPINK6 SPMIP8 SPOCD1 SPOCK3 SPON1 SPP1 SPRR1B SPRR2A SPRR2B SPRR2D SPRR2F SPTA1 SRD5A2 SRMS SRSF12 SRXN1 SSTR5 ST6GAL1 ST6GAL2 ST6GALNAC1 ST8SIA2 STC2 STEAP4 STK32B STOX1 STRA6 STRA8 STRBP STXBP5L SULT1B1 SYN3 SYNDIG1L SYT9 TAFA3 TAGLN3 TALDO1 TAS2R31 TAS2R46 TBX15 TBX6 TCERG1L TCN1 TCP11 TDRD5 TEKT1 TEKT2 TENM2 TENT5A TENT5B TEX15 TEX19 TEX26 TF TFAP2D TFF3 TFPI2 TFRC TGM1 TGM5 TGM6 TGM7 TH THEMIS THSD7A THSD7B TIMP3 TJP3 TKT TMC5 TMEM116 TMEM151A TMEM158 TMEM17 TMEM190 TMEM252 TMEM255A TMEM38B TMEM45A TMEM51 TMEM52B TMEM71 TMPRSS2 TMTC1 TNF TNFRSF10D TNFRSF12A TNFRSF6B TNFSF11 TNIP3 TNNT3 TOR4A TP53AIP1 TP63 TPM2 TPRG1 TRDN TREM1 TREML4 TRHDE TRIL TRIM16 TRIM31 TRIM55 TRIM63 TRIM9 TRPC4 TRPM1 TRPM3 TSBP1 TSPAN1 TSPAN10 TSPAN18 TSPAN19 TSPAN2 TSPAN33 TSPAN7 TTC29 TTLL6 TTLL7 TUB TUFT1 TXN TXNRD1 UBE2U UBXN10 UCHL1 UCP1 UGDH UGT1A1 UGT1A10 UGT1A3 UGT1A4 UGT1A5 UGT1A6 UGT1A7 UGT1A8 UGT1A9 UGT2A3 UGT2B11 UGT2B15 UGT2B4 UGT2B7 UGT8 ULBP2 UNC13D UPK2 UPK3A USP13 UTS2 VAV3 VMO1 VNN1 VNN2 VSIG10 VSIG2 VSTM1 VSTM2L VWA1 VWA2 VWA3B VWA5B2 VWC2 VWDE WASF1 WDR64 WDR86 WFDC2 WFDC6 WFIKKN2 WIF1 WIPF3 WNK2 WNT10A WNT11 WNT3 WNT4 WNT5A WNT6 WNT7A XDH XPNPEP2 XRCC2 ZBP1 ZBTB7C ZC3H12A ZDBF2 ZDHHC2 ZFP57 ZFR2 ZG16B ZIC2 ZMAT4 ZMYND10 ZNF229 ZNF280B ZNF280C ZNF285 ZNF334 ZNF347 ZNF367 ZNF415 ZNF462 ZNF474 ZNF541 ZNF608 ZNF667 ZNF677 ZNF695 ZNF746 ZP1 ZP2 ZSCAN4
Column: bjc2013452x15.xls-Table_8-ID
Caption: Click here for additional data file

Paper: PMC3776976 (part 1 of 3)
